Paper: PMC3091510 (part 1 of 2)
Source: Rummagene, which extracts columns of genes from supplementary tables. Genes are given as human symbols even where the study used another organism, and not in the table's order.

Column: 1471-2164-11-589-S9.XLS-Supplementary_Table_4_kME_CB_bl-Unnamed_0
Caption: brain data set and the two blood data sets (Additional files 7, 8 and **9**)  Additional file 9Module membership for preserved CB module. This table reports the membership value for the preserved CB module (blue/CB) in the CB, Dutch and SAFHS datasets. The module membership (kME) reports the correlation between a gene expression profile and the module eigengene  Click here for file
Genes (1963): ECHDC1, PLPP1, PRDX3, PLA2G4C, HSPD1, AUTS2, PDE4D, MOB4, SLC7A5, BBOX1, POGZ, SLC7A11, GNA11, MAEA, SLC11A2, PHIP, PIK3R3, NBL1, ATF2, RPA2, ANXA5, SIN3B, CSF1R, ZNF34, PARD6A, SPARC, MAF, UBE2J1, TRIO, YWHAZ, KRT10, RASSF2, GART, COX6A1, ADM, SCAMP4, GMNN, IL17RC, SF3B2, SMURF2, PRIM2, PKP2, MERTK, BUB3, CHN2, RGL1, PKIA, PBX3, HPRT1, ETNPPL, TOP3A, OTUB1, SNAP23, RBM7, ITGAE, TFCP2, COPS8, SERPINI1, ZNF133, HADHB, LTBP3, UBE3B, PDS5B, RIF1, TSG101, SLC25A5, ALDOC, RAP1A, XPO1, MTMR1, PDZK1, DAAM1, FAXDC2, OAZ1, BCL2, ZYX, OGDH, PPIG, APBB1, VPS54, APLP1, SIRT2, ACTR6, GALC, PPAT, UBE2D3, RPN2, MED16, NUMB, SRSF2, TFAM, RPS15, GTPBP1, IFI16, ANAPC5, CFDP1, TMBIM6, YWHAQ, PPIE, DVL2, POLDIP3, SAXO6, TMOD1, DDAH2, RBM5, GABBR1, ARHGDIA, CLCN6, MBTPS2, INPP4A, PPP4R3A, RTCA, DDX50, ZNF189, VAMP3, PPFIA1, LRP8, SNRNP35, AGL, AGA, ATP6V1E1, NKTR, ARID4A, CSE1L, NAB1, GRK5, TOMM70, EMD, RANBP6, TNFAIP3, SHC1, HNRNPR, MBNL1, TNIP1, UBE2L3, UQCRFS1, FGL2, PGRMC1, NOSIP, STIP1, DPYD, ECI2, ELMO1, RBM15, GGA2, CABIN1, CDC14B, IRF3, CRTAP, MPHOSPH9, CDC42, USP21, HSPBAP1, MRPL39, COX6C, ELOC, GADD45B, GPX1, PDHB, RAB1A, PUM1, RFX5, RUFY1, SH3GLB2, RNF14, ESS2, PECAM1, NAP1L1, GALNT1, SSH1, SS18L2, PPM1F, L3MBTL1, EVI5, IPO8, PTP4A2, UBE2E1, GSN, PRKCA, IL11RA, BRD2, PRNP, ILRUN, QDPR, NISCH, PIKFYVE, DHX32, EXTL2, RPL36, PTPRN2, ABL1, MINPP1, HIPK2, TJP2, BAG1, DUSP10, OGA, SF1, DTX3, LDLRAD4, DDRGK1, ATP2B1, WDR13, MAP3K7, EEF1E1, PUM2, MDH2, SLC16A1, BANF1, EHD1, NSFL1C, GOLGB1, MAP3K4, HINT1, CHST15, TMEM258, GDI2, RPS19, MAPK8IP3, BAZ1B, HNRNPK, PLD3, IP6K2, LPL, CD24, TRAPPC10, BTBD8, URGCP, TMEM94, DDX41, MFAP1, ENTREP1, TSPYL4, MDH1, USP7, IDH3B, SPINT2, PRKAA1, PRRC2A, ABCD4, ITGB5, UBE2V2, BCOR, FGF12, TAF10, MGAT4A, BTRC, ORC5, ZNF236, SLCO2B1, MRPS17, BTN2A2, RXRB, YARS1, MYCBP, C1QBP, MAL, AUP1, NR2C2, MAG, PNN, ARIH1, EPS8, GNB1, PHC3, LUC7L2, ACTR1A, TBC1D8, NCOA3, TAGLN, CSNK1G3, LTA4H, JAM3, ALDH7A1, IL6ST, RERE, SCAF11, USP25, CYCS, ABCG2, USP11, TLR4, JTB, CSNK1D, KCNJ14, COX5B, CXADR, MFN2, SPOCK2, PDXK, LANCL1, H2AZ1, NME4, AHCYL1, OFD1, HMGXB4, VIM, IMPDH2, RP2, RUBCNL, NEDD4, LAMP1, API5, MYO9B, COL7A1, GCLC, VAMP1, RIOX1, SLC1A4, DIXDC1, MAPK10, FXYD1, CDK16, ILKAP, ARHGEF12, UPF2, CDK8, CACNB3, SERF2, MGA, MAP3K12, PURA, STXBP3, NDUFS1, SH3BGRL, CLDN5, ZNF142, TERF2, MAPK14, NOVA1, WSB1, AK2, GFPT1, TCF12, MXI1, CLK1, EP400, RHEB, PRKACB, CFLAR, NDUFAB1, NRCAM, EZH1, GABRD, ATP6V1F, PDGFC, FTL, POLR2C, REPIN1, EPB41L1, CALM3, MAT2A, TAB2, PPIB, SRI, NRDC, BICRAL, DUSP1, NDUFS3, STX1A, PPP2R5B, SS18, CA11, ADGRG1, ABCA8, FNBP4, B4GALT5, DNAJB1, GABARAPL1, ATP6V0A1, NEBL, SCLY, BLTP1, ZMPSTE24, PNISR, XPO6, VCL, FXR2, ELMO2, TFDP1, CLIC4, TRPM3, NEDD4L, TRAF3, C10orf88, SPATA7, CCNH, ACTN4, TCFL5, ERP44, RAI2, RPH3A, KIF5B, IPO13, APBA2, CD44, ATP5F1B, CAT, OXR1, ZKSCAN5, RTN4, SLC17A5, ACBD3, NR3C1, ASMTL, HIVEP1, CDK18, NSMAF, TSPOAP1, NIT2, OSBPL9, SMYD3, G3BP2, HDGFL3, DNPH1, DDR1, MED1, SFPQ, SUN1, WDFY3, OSBPL11, ZNF195, RELA, SYNM, APLP2, GTF2I, BTBD3, TAF5, EPRS1, ZNF444, AP2B1, PTMS, ANP32A, SELENOW, VCP, TARDBP, MAP3K3, TSN, PFDN4, DLG5, SLC30A9, PTPRE, ATG13, CLASP2, GOLGA7, CYB561, MFN1, PSMA1, AP2A2, KLHDC2, TCF7L2, CTDSP2, GGA3, SLC26A2, TIAL1, ZCCHC10, LLGL2, AFG2B, MCM3, SLC30A5, SUCLA2, TRIM3, FKBP1A, GLUL, ADAP1, TAX1BP1, HIF1A, HSPA13, CDK5, DNM3, RBKS, DDX24, RAP2B, COQ3, CLK4, EPB41L3, PICALM, ZNF211, PCBP1, THOC2, PDPK1, DUT, ME1, EDEM1, SNRNP70, CLCN7, LAMC1, NFX1, PLCL2, ELAPOR1, ITM2C, CLU, COPA, ANKRD17, IKBKB, RFC1, CCNA2, MAP2K6, MLST8, KIFBP, DR1, VBP1, MAGED1, ELAC1, GABRB3, CIT, CARS1, CANX, STRADA, STK11, LACTB2, CLTB, NEK9, RASA2, CORO1C, SOCS5, GORASP2, ARF1, TYROBP, SPRYD7, IL6, ACACA, KARS1, SENP6, TRPC3, TRIP4, RAB3A, MEF2A, ADAM10, MYO10, ZNF410, MOCS2, ATP6V0B, NREP, FAM13A, RPP14, FAH, CLCN4, DBI, MAP3K11, PRCP, PSAT1, PRKAR1A, DDX18, DGLUCY, KDM1A, DGKI, MSN, ABCC5, SMTN, SNRK, ZCCHC4, NOTCH2, APRT, HSPA5, TBC1D13, RARA, ATP6V1G2, SCARB2, SLC6A14, ZFP36L2, FERRY3, DDX1, TIAM1, POLR1D, TGFB2, PKD2, SRP72, TESK1, NDUFA9, RNF114, EPS15L1, CBR1, SPAG9, PRP4K, PRDX4, PPP2R5E, NBEA, SLC22A4, GLUD1, TALDO1, BAG3, RGS17, CTNNA1, SRSF6, CREBBP, CEP104, TTI1, DLAT, URI1, COQ8A, MLH3, CNP, LRP1, KCNK10, NFE2L2, LRBA, GRHPR, MACF1, TINF2, CHFR, CORO1B, PCCB, UBE2I, P3H1, EBAG9, ZKSCAN7, KLHL2, ATP5MC3, ITM2B, SHTN1, AGPAT1, RAB15, CALD1, PSMC3, LHPP, TDG, SPRY1, COG5, VTI1B, ABLIM1, TCEA1, IDS, PITPNB, ABCG1, POLR2H, BCL6, RASA1, SNX27, NUP160, DYRK1A, GTF2E1, ELOVL4, PON2, HACD2, GTF3C1, LCAT, DNAJB9, RAB11B, AREL1, WWP1, SELENOT, RAB31, USP9X, NFKB1, PSMA3, PHTF1, RAMP1, PPP1R12A, RAE1, CORO2B, GMFB, STX6, TIA1, CAMK2G, SLC38A2, AP1S1, PPP3CC, MBD2, C9orf78, STK38L, RB1CC1, ZFP36L1, MCM7, ACTA2, GSDME, CCP110, BRAF, RYBP, HOMER3, SUCLG1, PCYOX1, PJA1, PRDM4, NPTXR, TBC1D15, SLC66A2, STAT5B, SPTBN1, ASTN2, RGS2, SPON2, DDX17, GCDH, RAB22A, POLR2F, PPP1R3C, GET3, DDX47, NDUFS4, DDX23, CRTAM, ZSCAN31, HRAS, ARL2BP, DDX3X, GLS, SSBP2, CASP1, NFYB, WDTC1, SMARCC2, FUS, RANBP9, P4HB, GPD2, PTGES2, TRAM1, COX7B, ACVR1B, DCXR, FCER1G, LARGE1, FEZ1, SSRP1, PSMD1, PSIP1, CELF1, RFC2, LATS1, NDUFB1, ASH1L, USP14, METTL4, SUCLG2, COPS4, SEZ6L, FBXO7, ARPC2, RANBP3, KPNB1, NET1, MTCH2, WASL, GLYR1, CHST10, METAP2, THAP11, RDX, P2RY4, DUSP12, MNT, SENP7, TPMT, TCF4, MRPL48, ERBB3, TRA2A, PXMP4, VEGFB, CHRNA5, RPP38, PRDX1, BICD1, FIBP, CYBB, PPP1R17, NMT2, COMT, CNOT2, HFE, AIMP2, ALDH3A2, CASKIN2, TCERG1, NUP98, EI24, PLXDC1, TTC3, FBXL12, TFG, SNX10, USP34, LPXN, DHPS, SDHD, KATNIP, PITPNC1, CORO2A, HELZ, HSPH1, GSTO1, ERAL1, MMP14, ACBD4, EIF5B, HBA2, LAMP2, PYGM, SEC24C, INPP1, ST7, ALDH1A1, ACHE, GHITM, PRPF3, CEBPD, DUSP14, SNRPN, CA2, TGOLN2, MRPL13, PPP1R16B, ATP6V1D, ACTR2, AGO3, C1orf35, DNAJB4, BAG6, HADHA, FSTL1, GCA, SLC25A28, TPP2, ATP2B2, VAMP4, SRSF9, UBE4B, DOCK3, USP5, CDS2, SH3GLB1, CRYZL1, SNX16, PDK3, BCL9, SLK, SNRPB2, PEX3, KIDINS220, ARAP2, GNG13, PTPN6, APPBP2, CTSH, FADS2, HCN2, SPART, RTN2, GNG5, TRAPPC3, NOL3, HMGN4, ENPP4, TANK, ADCY2, BAZ2A, ZNF358, CNR1, NCAM1, XK, IDI1, BMAL1, SLF2, BCAP31, KLF4, SPOP, HPCAL4, OSBPL8, PAIP1, WRAP73, USP16, ACAP2, CHUK, C2CD5, PGLS, DLD, TBL2, B2M, RASGRP1, ARL1, SNRPD2, ATP5IF1, RASGRP2, FTH1, ZNF304, DLGAP4, EEA1, NEURL1, PRDX6, AP2M1, SEMA4C, PRKDC, NPRL2, IGFBP7, SLC38A6, APBA3, MADD, PIGA, FADS3, NCOA1, COX10, CCSER2, NELFA, CD74, CLSTN1, TIMM10, PTPN11, POP5, EPOR, PEG10, RTF2, SLC29A1, MTA1, FANCL, RRN3, PELP1, CTSB, KIF2C, MTX2, LRPPRC, TMEM230, ERBIN, KYAT1, ZNF75D, ATOSB, CA10, ZHX3, P2RX4, ATP5F1D, HUS1, RAB5C, PRKCB, PAK1, MCL1, NUP210, ARID4B, FEM1B, ID4, CNOT4, DHDDS, PIK3C2A, FAM114A2, RAB6B, TXNIP, PIGF, ERCC6, SNN, SRRT, NUBP2, PAPOLA, FLII, IER5, GTF2F1, GALNT12, SMARCA4, LIPA, SH3YL1, EIF1AY, SSB, EIF5, CAPN2, SSBP1, CAMSAP1, DNAJA1, ANAPC2, SLC38A1, SERP1, BAZ2B, ZNF106, SMARCD2, CAMK2B, ZNF148, PREB, SATB1, TUBGCP3, RNF13, DAG1, ZSWIM8, TRIM2, SPTBN2, VPS41, RXRA, NOL4, SYNDIG1, LPIN1, ADNP, NOAZFP, MAP4K4, CXCR4, BRPF1, RPL8, ATP6AP1, MRPS31, U2SURP, CDKN2C, AQP4, PKD1, BHLHE40, WWP2, ROCK2, ABCA1, CD63, PPP2R2B, RPL4, ARG2, PQBP1, MGAT4B, ARFIP1, PLPBP, WHR1, ZNF544, MYRF, CEBPZ, NAB2, RAB5IF, SPTSSA, CFAP298, CSNK2A1, KIF3A, SLC12A2, ZNF16, CREBL2, SRP9, FGF9, KATNB1, CHD1L, YAF2, RIC3, GDF9, TIMP1, TLK2, BABAM2, RAB13, AGAP1, THBS1, HSF1, AAK1, PGM1, EDNRB, DNAJC4, TFPT, RALGDS, RPS17, GTF2H1, HCCS, REV3L, APTX, OPTN, MED8, ENO2, SLC7A6, HAGH, SF3B1, SLC4A4, CYP2E1, CRKL, CDKN1B, DAB2, USP9Y, FGD2, FRS3, CAPN3, RAB27A, ITSN2, PTPRN, DCTN4, ZNF529, NDUFB8, SYNE3, PIAS1, VPS13D, WAC, TNXB, GCHFR, SLC1A7, RDH11, HERC3, VPS16, SGSH, NCK1, RAF1, TUBG2, CLCN3, EFCAB14, LRPAP1, TPM4, RAB14, PSMD2, HCFC1R1, CHST2, UBN1, HSPA1A, ENSA, GDI1, CYC1, FXYD6, CITED2, PFKP, KATNA1, DMPK, ARHGEF1, HNRNPDL, CDC25B, GOLGA1, CCNE2, MYH14, DEDD, FUBP1, ABCE1, ASAH1, SESN1, H2AX, PARVA, NUP133, JAK3, IGHMBP2, ABCA7, STOML2, LMCD1, MOBP, PPOX, PPP2R5D, LEPR, YWHAB, NAPA, BCL7B, PSPC1, ADD3, NRXN1, N4BP2L2, SEC14L1, WDR6, PSEN1, CSRP1, NUDC, DENR, F13A1, UNG, SON, ATP2A2, BIN1, TARBP1, NDRG3, SRSF5, RPS7, EDF1, RABAC1, ZBTB5, TBC1D5, CDC7, ELOVL1, GNAO1, NCOA2, RTN1, NCOR1, AUH, MORF4L2, SPHK2, ICMT, SYNCRIP, AGPS, SLC35A1, RAB9A, STAT1, ALCAM, ITPK1, ZNF175, PPP3CA, WWOX, MAPK1IP1L, FKBP4, DMTN, SLC25A4, YWHAH, RECQL5, RRM1, VIPAS39, NPM1, CLN5, NSF, RAB26, PCMT1, TRAP1, DHX9, MAP1A, BEX1, POU2F1, NOLC1, TWF1, ASF1A, PABPC4, YME1L1, GNPAT, CROCC, PHGDH, TJP1, C1D, KPNA5, IDH3A, CCNG1, AP5M1, GALNT10, CALR, FNTA, ETV7, FHIP2B, RPRD1A, PCF11, SRPK2, RNF44, TTF1, DDIT4, MYO6, SLC25A13, PIAS3, ODR4, TRIM32, MAPRE2, ACVR1, GGA1, NPC1, CUL4A, PSMB7, KIT, USP46, CD28, IL15, LEPROTL1, PTPRZ1, DGCR8, RIT1, LY6G5C, ITM2A, TGFBR2, SIVA1, MTIF2, DDX46, CD47, PIM1, MYCL, GTF3C2, PDE4B, CLIP2, CLASRP, RAB11A, GLO1, NOTCH1, LMNA, PEA15, PEX2, SRSF11, PAX8, NUCB1, TCOF1, KCTD15, SNRPB, RASSF4, MED6, DHCR24, OSTM1, DSP, IER2, PRDX2, FRAT1, ANKFY1, SRPK1, GSK3A, NEO1, SEC24A, NQO1, SASH1, MBD1, EIF4B, SCP2, ACAA1, PFN2, EZR, CCDC9, SLC35E2B, COPZ1, CAPNS1, ABCA2, MLC1, DHX15, SDHC, RNF115, TSTD2, CAPZA2, PPP2R1B, MAN2A2, PRDM2, ATAT1, TGFB1I1, PINK1, CD14, MAPK9, BID, GAS7, CHST12, COL9A2, IL13RA1, STK38, ARF3, IPO7, ID2, PLEKHF2, MATR3, ADD1, MRPL49, FBXL7, TAF2, PIK3R1, MKNK2, DMTF1, NDFIP1, ZNF451, SUN2, CIB1, SH3BGRL3, CSNK1E, CHN1, RBM8A, BEX3, ZNF212, MAP3K5, SET, KCNN2, TRO, ANXA1, FBXL5, PLPP3, RNGTT, SOD1, PTPRR, CCR1, TSC2, COG4, UCHL5, GUK1, TPD52L2, NXF1, RNF10, FAM168A, MAPK1, USP12, CRYZ, HPS5, TMSB10, CPE, LRRTM4, KDELR2, RER1, ZHX2, KHDRBS1, DHRS1, FLNA, MSH3, ATP5PD, GUSB, CDC27, ATRN, UBTF, COX5A, USP20, CALM1, COL6A1, YES1, PDCD6, KLK1, CETN2, SLC4A7, SF3A3, AHI1, PTP4A1, CDK13, GNAI2, MAP3K2, POLR2K, RPL3, TXNRD2, CUL3, FHOD1, ALDH6A1, PILRA, EDAR, ARIH2, TNPO2, ASIC1, TNKS2, PBX1, CAP1, METTL3, SNCB, UQCRC1, MAPKBP1, EPB41L2, IFIT1, SNX3, DNMT1, SMYD2, EPB41, PMP22, VAMP2, SLC25A3, LIN7C, CMTR1, MAX, SNTA1, SYNJ2, G6PC3, NFKBIA, SH3BP5, SLC35A5, ABI2, FIP1L1, CAMKK2, FANCC, ITGAM, GNAZ, PLCB4, PODXL, FBXO3, SNX2, WDR5B, BPTF, MBD4, INPP5A, TRA2B, PPP6C, KDM4A, MTMR3, EGR1, MUC1, ALDH8A1, ACP1, MBD5, COPS3, RGS5, HSBP1, ZC3HAV1, CUL4B, TRIM38, KDM4B, DCTN2, MBD3, BAIAP2, C11orf24, DNAJB6, ANKRD12, AQR, PHYH, LGALS8, PTGDS, RIOX2, SLC39A6, DARS1, UBE2B, NUP153, CIZ1, CHD1, HES1, DNM1L, SIAH1, SRRM2, CSTF2T, BAG5, SPTAN1, CRAT, NDUFS8, RHOBTB3, TUBG1, ITPR1, RBL2, SEMA3F, SREBF1, GUCY1B1, GM2A, POLR2G, NAP1L3, SCAMP1, PDE3B, TM9SF4, SIGLEC6, PPFIA4, TRIM33, GABARAPL2, PTPRC, HERPUD1, ANKRD27, BET1, DNAJC13, DCAF11, RNF130, CTSZ, SLC66A1, EIF2B4, TLE1, CYB5R1, TOB1, CRYL1, RRAGD, HLA-DPA1, U2AF2, UBE4A, DVL1, DELE1, SNX1, TBCA, PPP1CB, CYFIP2, SYT13, MAP4K5, DLST, NDUFB2, ARNT, NFAT5, STK4, CERT1, NAPG, MCM4, DLG1, SMARCA2, CXXC1, ADIPOR2, BAALC, SAFB2, SYN2, PSME3, CUL2, HSPA8, UBA3, SAP130, NF1, NPC2, CELSR2, TMEM260, PLOD2, TNFRSF25, KDELR1, YBX3, COX7A2, PTK2, IVNS1ABP, CCNT2, CPNE3, MUC3B, SNCA, GNGT2, NNAT, GCN1, COX7C, DNAJB12, AGTPBP1, SSR1, UGP2, CDK17, ZDHHC3, MAP4K3, EXOC7, MAML1, GPM6A, ASIC2, NDUFA1, CHST1, ARPC5, ATP6V0C, SRSF3, AFG3L2, FMO4, ZNF532, GET1, DUSP3, CYLD, CAPZB, ARPP21, GLA, UBA1, MCFD2, LGALS1, TUFM, DDX27, EP300, FAM3C, GOT1, FAM20B, CIDEB, CYTH4, MRPL58, ABCF2, RPL5, PLP1, RALY, NF2, PDE4A, ELF2, RPL11, PSMB4, DPAGT1, CAVIN2, SNW1, SLC1A2, TM9SF2, EXTL3, PLEKHB1, R3HDM4, CREB1, FBL, DSTN, PACSIN2, AP2S1, MAP3K9, NFIB, CEP170B, DMD, SLC25A16, ADGRL1, NPEPPS, MPZL1, TMEM259, MRPS18B, INSIG2, PTPN2, ATP6V0D1, RFC3, GPHN, CD164, UBA5, ATP1B3, USP10, SNX13, SPG7, CD99, SGPP1, ADISSP, KIF5C, UBE2K, TNPO1, CES2, HMGCR, MMP24, PPP3CB, MAP4, SYNJ1, CDKN1C, USP1, CTNND1, CX3CR1, ABCC10, CRLF3, SRM, SUPT6H, HSPA1B, PGRMC2, SLC12A9, CCNG2, SNX4, SLC7A1, RAB5A, RPL31, ARHGAP35, IGF2R, TAF4, INPP5E, EVI2A, FBXO21, SLBP, BCL2L13, CTDSPL, CLK3, PGK1, NRIP1, IFI27, DGKD, SLC19A2, RCAN2, SMARCC1, PVALB, FHL1, NPTX1, NNT, GMEB2, SLC20A1, PLXND1, ATP6V1A, KCTD12, PPP1R7, MYBPC1, ABAT, ZNF180, CAPN7, RAP1GDS1, CD59, FLOT2, BBLN, RPS6KA3, ELOVL5, NR2C1, KIF3B, RYR1, TMPO, LAPTM4B, JPT1, RAB4A, ARF4, STOM, E4F1, ICE1, SART3, RPS6KA5, ZNF551, YY1, ATP5MJ, NSG1, ASH2L, RPRD2, ZNF14, ACO2, MYOF, GALNT2, BMI1, PPP2R1A, APBB3, STK17A, BRD3, PPID, DDR2, PDLIM2, XPO7, BECN1, RNF6, MBNL2, SCAMP2, OSBP, TOLLIP, COX17, BCAR3, TFB2M, CTDNEP1, NUDT4, CYP51A1, OGT, TPM1, KIAA0232, GNB5, NFRKB, RPIA, CSTF3, GLCE, PAQR6, FAM8A1, VPS33B, SNX5, MAP1LC3B, ABHD6, PRKAR2A, ALDH2, PPT1, ZBTB18, TRIM45, CDC42BPA, CDR2, OCRL, FZD1, RBM6, TCF20, NAGA, EEF1A2, CACNB2, GLRB, IRAK1BP1, DAZAP2, ENPP2, MAFF, ANXA7, MSH6, LSM4, KLHDC3, RNASEH1, IDUA, PPP3R1, RABGGTB, PLXNB2, ATP6AP2, SORL1, KDM6A, PER1, MYG1, CRK, RALA, WSB2, RSL24D1, NR2F6, CBLN1, GRPEL1, SNU13, MPRIP, PAK4, MSX2, EPHX1, RCN2, AP5S1, GNS, PDE8A, IQGAP1, AKAP8L, CHERP, SMOX, ADAM23, XPNPEP1, HBP1, TUFT1, DXO, KAT2B, HBS1L, CCT2, NARS1, RAPGEF6, LAPTM5, PSMD12, CEBPB, AAR2, EIF2AK3, CD83, RAD17, GPC1, UFL1, PAM, PIK3CA, GPRC5B, FDFT1, CDC16, MAP2K7, CERS2, RPA1, PNMA1, UBQLN2, FTSJ3, CUEDC2, DGKG, BCAS1, AIP, ENAH, TMOD2, POP7, PRPF18, CSNK1A1, CRABP1, AKAP9, DDX56, CPNE1, NAP1L2, UQCRB, TBX6, HDHD5, KIZ, SKP1, RLF, COXFA4, PHLDA1, ABCA3, COPS7A, MBTPS1, LPP, TSC1, NDUFC1, PSMF1, ESD, EFNB2, LSM7, ASCC1, PCDHGA3, PAFAH1B1, TGFA, CBX6, UBE2N, GPR107, RPS6KB1, NDRG2, ZC3H15, CTNNB1, PTK2B, ATF1, KCNJ15, ZNF586, CLTC, TP53BP2, CYP1B1, JARID2, ZNF83, MLEC, SLC9A1, INSIG1, NDUFB6, RAD21, ZNF318, SREK1, ACAT1, NDRG1, LTN1, UBXN4, BSG, RAB5B, KAT6B, MTMR4, PCCA, SLC24A3, DHX30, ASL, PRDM10, ARPP19, ALDH9A1, SLC1A3, VCAM1, OPN3, PTP4A3, MAN1C1, SCAMP3, CDH4, RALB, MPC1, ADARB1, CST3, HNRNPH3, MMRN2, JUN, UQCRC2, PRKCI, HSD17B4, IDH3G, CLOCK, SLC25A11, SRSF1, COL5A3, PTBP1, KLF2, CD34, CD163, NPRL3, CDC5L, SMAP1, OSBPL1A, LRFN3, RAP2A, CD81, TKT, CASP9, KPNA1, TOPORS, RCN1, RUSC1, RYR3, RXYLT1, RASGRF1, CLASP1, PRKAG2, DTNA, BCS1L, ATP6V1C1, PIP4K2B, ANKRD6, PHF7, ULK2, CELSR3, ACSL4, MOSPD2, USP15, SGK1, IRF2, MEF2C, RANBP1, NRXN2, DICER1

Column: 1471-2164-11-589-S15.XLS-Sheet1-CTX
Caption: describe what is known about the products of these CD genes while Additional file **15**  Additional file 15Annotation of cluster of differentiation genes that correlate with preserved modules. Detailed functional annotation of significantly correlation cluster of differentiation genes selected from Additional file 14  Click here for file
Genes (8): CD4, CD58, CD48, CD69, CD47, CD28, CD164, CD53

Column: 1471-2164-11-589-S12.XLS-Supplementary_table_7_Genelist-CTX
Caption: overlap: the sets of preserved CTX (357) genes and preserved CN (305) genes shared **12**  Additional file 12Preserved hub genes list and their module membership values. This table report three lists of preserved hub genes selected in Figure 5. Their corresponding module membership values are also provided  Click here for file
Genes (351): GABARAPL2, MAN2C1, NUP160, CPD, SKP1, DLAT, TM9SF2, NUCB1, DCPH1, DLD, SLC4A7, PRKACB, TAF7, SNX2, ADSS2, SRP9, LANCL1, PCMT1, PNN, BTAF1, SNX4, BUB3, ARID4B, DNPEP, GMFB, SUCLA2, THAP1, PSMC6, DBN1, ATP6V1A, CAAP1, PLEKHJ1, FLOT2, ADAP1, SMNDC1, ATF2, PRKCZ, CDC34, SACM1L, RAD21, PPP2CB, WTAP, ANKRA2, EXOC7, PCM1, DOCK9, HGS, SUPT6H, RABEP1, HNRNPR, KCTD13, PPP1CB, TOGARAM1, LYPLA1, SNRPE, ACTR3, CAPZA2, ITPR1, PSMA3, KIFBP, EEF1E1, PPP4R3A, OTUB1, TSNAX, HDAC2, EPHB6, ABRAXAS2, PAQR3, STK11, G3BP2, ST13, SRM, MAGOH, RDH14, ETFA, FBXO11, SCAP, CD47, RPS6KA4, LSM5, MAT2B, ARFGAP1, PJA2, TAPBP, SDHD, OSBPL8, WBP2, TOMM70, NCOR2, UBA5, KIFAP3, IGHMBP2, SART1, SWAP70, USP1, SKIC3, ARPC4, UBA2, AMD1, SCAMP1, SLC35A3, ATP5PB, TOPBP1, MRPL3, EBAG9, CTDNEP1, TANK, SLC30A9, PPP2R5C, AKAP11, DEAF1, RANBP6, UCHL5, RAB5A, SENP6, CLCN7, CCSER2, EIF2AK3, INSIG2, CCDC6, NR1H2, NDUFB5, TAX1BP1, ACADM, NNT, WDR13, EPS15, GLCE, PLEC, WDTC1, UBE2K, FKBP3, PUM2, RABGGTB, DCXR, PIK3CA, CLTB, SCP2, YME1L1, ABCE1, FURIN, TIA1, POLRMT, GCA, P4HTM, MOB4, SAXO6, POLR2K, RSL24D1, UBXN4, GFPT1, FHIP2B, ARHGDIA, AGTPBP1, TESK1, DNAJA1, USP21, ACTR2, CCT2, SH3BGRL, MRPS28, NUP153, ASF1A, ADNP, MTMR6, HMGN4, SRP72, TFB2M, FMR1, PTPA, ACADVL, SRSF2, PXN, ARPP19, ADH5, CAPN7, OGDH, SNRPA, PRKD2, FAM3C, BTBD1, SEC23A, RAB4A, NRGN, KPNA6, BBLN, GGA1, GRSF1, EAPP, LZTR1, VIPR1, COPS5, SNX10, H1-10, EIF4G2, STRN4, ACTN4, KCTD9, MFN1, PCNP, MAP4K5, RANBP3, PTPN11, YWHAQ, COMMD8, DPM1, DNAJA2, UBE2V2, SEC24B, SBF1, PPP3CA, ATP6AP2, RTCA, TRMT1, CSNK1G3, TRA2B, DHX29, HNRNPK, CBX6, RAN, PRNP, TOM1, WASHC4, PLD3, LAMP2, CHORDC1, RAD23A, HSPBP1, DCK, CLN5, RNF146, MBIP, LAMTOR3, NPRL3, RTN4, CNIH1, CSE1L, GGH, RBM12, HDAC5, UBA3, QPCT, PHYH, RAD23B, AIMP1, NCOA2, UBE2G1, BCAP29, ATP6V0C, TOMM20, PRKAR1A, NAP1L1, RNGTT, MSH2, UBXN6, ATP6V0A1, UQCRC2, PITPNM1, MED16, CXXC1, SELENOT, MFN2, PTBP3, NEMF, UBE2D3, IMP4, GABBR1, ATP6V1D, RAB21, RB1, CLK3, SF3A2, PSMC2, MRPL42, RABAC1, RCN2, DDX1, MAP4K3, MGRN1, TOP2B, SLC39A6, CDC40, AKT1, HDAC6, CDK8, NLK, PSIP1, AGPS, MRPS14, GTF3C1, DR1, SNX3, HCFC1R1, API5, XRCC5, MBNL1, P4HB, SLC19A1, MBD3, ENPP4, SNX16, PKD1, MAPK8IP3, HNRNPH3, STK39, CAPNS1, LDHB, PLA2G4B, FBXO3, CNOT8, MED7, ENTPD6, C1D, SLC35A5, GET1, CCNG2, STRN3, OSTM1, BRD9, SEC61G, TMEM230, RAB1A, ZNF529, AGPAT1, DCTN1, BMAL1, SMARCA5, GTF2F2, LTN1, BMI1, WDR6, CDC5L, SPTLC1, ITPK1, ATP6V1C1, CAPN1, HAT1, COMMD10, SSBP1, PLPBP, ADAM10, SLK, ACTR6, ELOC, CPSF1, PIP5K1C, HNRNPDL, STX7, RASA1, MED6, AASDHPPT

Column: 1471-2164-11-589-S12.XLS-Supplementary_table_7_Genelist-CN
Genes (303): FBRS, SNX3, NFE2L2, SNRNP27, ATF5, AKAP8L, PEX16, ASF1A, BAG6, RBM12, SUCLG2, DDX56, UBA5, CPSF1, AGA, SPTLC1, RIN1, XPO1, SEC23B, STX7, ATP6V0C, TBPL1, TAF7, PKD2, ACADM, MAD2L1, ABCE1, NEMF, EIF2AK3, DDX18, PPFIA1, CCDC9, DEAF1, LANCL1, RIOX2, RANBP6, SRP9, ZZZ3, HMGN4, NDFIP1, BECN1, SCP2, AP1G2, MTMR6, WAC, SRP19, LIPA, COMMD8, PLPPR2, RWDD1, DR1, SH3BGRL, RBL2, SSB, PLAG1, ACTR6, TRIP12, MAP4K5, FUT8, NUP133, PEX2, SDHB, DHX30, SERP1, KIDINS220, DNAJB6, SLC35A5, EIF4G1, PSMC6, PTBP2, FAM8A1, RPS6KA3, CLCN3, MBNL1, SLK, PCMT1, STK39, ATP6AP2, MRPS28, RDH14, HSPE1, DCPH1, AGPAT1, P4HTM, PPP1CB, STK38L, ATP2C1, PRNP, ACAP2, EPHB6, PSMC2, PSMA2, KTN1, RAN, GTF3C3, B3GAT3, C1D, DLAT, RANBP9, FXYD5, RASGRP1, PTPN12, APPBP2, UFL1, RTRAF, RAD21, PDCD10, ACTR3, CCSER2, SKIC3, DCK, RHEB, RAD23B, SSBP1, DCAF11, CSNK1G3, DNAAF2, AGTPBP1, SNAPC3, SEC61G, UBQLN2, IVNS1ABP, HIBCH, ITM2B, IPO7, NIPSNAP2, HNRNPK, C1QBP, RAB33B, FBXO3, PHF3, MCFD2, DDX1, YWHAQ, PRKD2, SS18, MAP2K1, TRIM38, H2AZ1, DOCK9, RING1, PUM2, SEC23A, ENPP4, IP6K1, PDHX, CSNK1A1, GOLGA4, ST13, TANK, SMPDL3A, EVI2A, MNT, RNF14, BTBD1, LTN1, HNRNPC, SMARCA5, CNNM3, YME1L1, HSBP1, BMI1, TFB2M, LACTB2, ARPP19, PCM1, RAB11A, CDKN1B, ADH5, UBE2G1, ANXA1, COPS5, DOCK10, ANKRA2, UBE2K, MTX1, PIGF, BCR, ELOC, COIL, TAX1BP1, HDAC2, FNTA, SLC39A6, LEPROTL1, TOP2B, MRPL33, EIF4G2, FMR1, C2CD5, ATP5PF, SRSF9, CAPZA2, SNX2, N4BP2L2, SNAP23, CCT4, STXBP3, SCAP, GET1, ATP6V1C1, GTPBP4, OGT, URGCP, PRKCZ, ATF2, SAXO6, MARCKS, ARHGAP33, TRAP1, UBA3, RIOK3, NUCB2, PPP1R12A, PTP4A1, INPP5A, ACSL4, FAM3C, NRIP1, GTF2A2, MAPK8IP3, CARM1, NUP160, MATR3, FXR1, CD164, SPAG9, UBA2, FUBP3, MRPL13, SACM1L, WIPF1, GSPT2, GCA, PAPOLA, NAGPA, DNAJA2, COPS8, BSG, SLC35A1, ABCD3, LYPLA1, EPS15L1, VAPA, RAB1A, COX7C, PPP2R1A, PRKAR1A, SMNDC1, RAP1A, PIP4K2B, CHUK, MRPL19, HMGB2, STRN3, SNRPE, CHORDC1, RB1, RPS27A, HNRNPH2, DLGAP4, NEK1, MORF4L1, PREB, HMGCS1, RUBCN, SNRPG, MAP2K5, HNRNPA2B1, WBP4, WASHC5, PMPCA, MBD3, USP1, HCFC1R1, CLNS1A, ADAP1, VRK3, PPP2R5C, RAD51C, LSM5, UBE4A, SRI, SLC30A5, SUCLA2, COPS4, GALC, DHX29, RAB21, LAMTOR3, PCNX4, PIK3C3, ERAL1, RABGGTB, UBE2A, UBP1, RPA2, SSR1, CHRNA5, STAMBP, ETFA, CDK8, EAPP
